Paper: PMC11065446
Source: Rummagene, which extracts columns of genes from supplementary tables. Genes are given as human symbols even where the study used another organism, and not in the table's order.

Column: kead397_supplementary_data.docx-0-Unnamed_0
Genes (5): RPS5, RPS15, RPS13, RPS21, RPS17
